Source: Rummagene, which extracts columns of genes from supplementary tables. Genes are given as human symbols even where the study used another organism, and not in the table's order.

Genes (5): CHRNA7, MECP2, OXTR, SLC6A3, SLC6A4
Column: brainsci-10-00163.nxml--Genes

Paper: PMC7139720
